Gene lists read by software from the paper's tables and supplementary files (Rummagene). Names were converted to human gene symbols, whatever the organism studied; row order is not kept.

Genes (17): ALDH7A1 ALDH3B1 ALDH3A2 ALDH5A1 ALDH2 ALDH16A1 ALDH1L1 ALDH9A1 ALDH8A1 ALDH3B2 ALDH4A1 ALDH3A1 ALDH1L2 ALDH6A1 HR ALDH1A2 ALDH1B1
Column: 41419_2024_Article_6896.nxml-Table_1-Gene_ID

Genes (8): ALDH9A1 IQGAP2 FASN ACLY FADS2 FTO GAPDH NPM1
Column: 41419_2024_6896_MOESM2_ESM.pdf-0-Gene

Genes (184): KCNK10 CHP2 CRHBP PRDM16 C1orf226 PLA2R1 ESRRB KLRG2 TAFA4 LOC102723475 EFHD1 XPNPEP2 EHF FAM171A1 SH3GL3 NOS1 IRX2 GPC5 NHLRC4 MECOM TPPP2 ATP1A1 TRPM6 DIO1 PLCL1 UPP2 FAM81A SFXN2 PCARE TNNT2 C4orf54 WNT8B RNF212B IYD AKAP3 MYLK3 EMX1 CLDN19 HPD CALB1 SLC22A8 SLC4A11 SOST BTG2 SAP30 FECH ABCA4 SLC16A5 NIPAL1 SLC5A2 PTPRO EPM2A CACNA2D2 DBT MUC15 CADPS2 PAQR7 WNT9B ELF5 KLHL14 TMEM207 CPAMD8 SLC4A8 CALML3 SFRP1 ACP3 PCK2 SLC7A8 SLC12A1 ATP12A ACSF2 ENPP6 CCDC181 PPP2R2B DCAF11 CYFIP2 SRGAP3 CLUL1 ZNF503 SIM2 CYP27B1 LMO3 MTOR SIAH3 CNP RNF150 PROX1 SERPINA5 HADH TMEM45B ANXA9 ERICH4 KCNJ10 NOL3 EGLN3 DUSP9 AGBL4 RANBP3L EDDM3A AIF1L PIP4K2C COL4A6 SLC60A1 IRX1 CASR MYOZ2 SLC47A2 EPB41L5 SLC20A2 ACAA1 CCNP TCF24 TFAP2B FGF1 GADL1 EGF CLIC5 CARMIL1 ERMP1 ABHD17C SEMA6D SLC14A2 PTH1R RASL11B CPNE6 KCNK13 HS6ST1 HSPA2 PTPN13 HS6ST2 DDB2 USP44 ACADSB CLDN16 DNAJC11 DDN TMEM164 SPAG4 MTURN ADGRF3 PRR15 AK3 SLC28A2 RBP2 TRPV6 HYKK NT5C1A UNCX COBLL1 HCRTR2 TMEM52B FLRT1 ABAT AQP2 TCF21 WNK1 FAM167A CCNI2 NPHS1 SLC15A2 EYA4 ASS1 PRKAR2B SEMG2 RALBP1 ARMH4 UXS1 USP46 HOXD8 GSTM3 GP2 TRPV5 NUDT4 AVPR2 SLC5A7 WNK4 PRMT6 MRO KCNJ1 ALDH6A1 UMOD FOXC1 PRR35 LGI2
Column: 41419_2024_6896_MOESM4_ESM.pdf-0-Unnamed_0

Genes (96): PLA2G4B CAVIN4 PTN RBM46 AGAP6 CLCNKA SCG5 RSPO3 ALDH9A1 PPM1E TBX20 MUC20 ABCC9 ATF3 BAAT RGPD2 MSTN RNF212 COL11A2 FRZB PTX3 ZNF135 SLC38A11 IGSF5 CTXND1 TAF7L ZNF804A ANKRD1 FKBP6 GALR2 ATP2B3 SEPTIN5 ADHFE1 P3H3 SPMIP3 VWA5B2 SERPINA6 GRM8 SEC16B SLC22A1 ACSBG1 TREX2 SLFNL1 SEMA3B CCL5 ESRP2 LRRC39 ENDOU ADCY10 EID3 GLUD2 DCN LY6K PNLIPRP3 CLEC4E IQGAP2 CORT RAMP1 CDHR5 EGR3 CDRT4 TMEM86A ABCG1 C5AR1 ACTA1 ARTN NPC1L1 CXCL8 RFPL2 SCN3A GRPR CCER2 SMIM18 IL4I1 SYT5 SPDYA SPMIP5 UTP14C TEX13B TERB1 PNCK GREM1 AKR1C8 LAT2 CACNG8 FOXJ1 SNX22 MRC1 CYP2E1 SLC5A12 LIMS3 SRRM5 IL6 PRRG2 DLEC1 COL7A1
Column: 41419_2024_6896_MOESM4_ESM.pdf-0-Unnamed_4

Genes (188): MYLIP SEC62 SYPL1 SCYL3 MTREX FUCA2 RANBP9 M6PR SLC7A9 FAS HEATR5B ZNF207 SARS1 MNAT1 MED24 BTBD7 SPATA7 UPF1 LASP1 PGM3 TBC1D23 RABEP1 KMT2E KPNA6 ZFX KLHL13 LARS2 BLTP2 ADSS2 ENPP4 DHX33 CEP68 AQR UBR2 CCDC28A PIAS1 AKAP11 LSG1 CX3CL1 TSPAN9 MFAP3 LAMP2 ATP2C1 EXTL3 TDP1 PDK2 ABHD5 SLC6A13 RWDD2A POLDIP2 GCLM CYB561 ST7L WWTR1 SLC39A9 METTL13 SERPINB1 RECQL STPG1 IFT88 MIPEP SH3YL1 NUDCD3 PEX3 BCLAF1 SARM1 CLCN6 FARP2 AGA STARD3NL RNF14 SLC13A2 PAFAH1B1 NFYA NUP160 ATP6V0A1 FBXO42 HFE NIPAL3 ARID4A RABGAP1 ALAS1 CHDH VPS50 SPRTN NR1H4 LDAF1 ELOVL5 FMO1 HIVEP2 SNX11 ST7 STAU2 POMT2 NDUFS1 RNH1 ZFYVE16 BAZ1B RIPOR1 SPAG9 ADIPOR2 PAF1 RFC1 SKAP2 ANKIB1 ARSD RALBP1 SNX1 PHF23 PAX6 CREBBP AK2 VTA1 MVP UTP18 STEEP1 HCCS RAI14 RRAGD LAP3 FAM76A CDKL5 CUL3 POLR3B TLL1 MDH1 SLC30A9 ALG1 RETSAT TTC27 ELOA ALS2 PI4K2B LIG3 SEC63 ZNF200 COX15 ZFP64 RPAP3 SLC25A13 CRY1 ERP44 VRK2 ZDHHC6 STRAP RHOBTB2 UBE3C DNASE1L1 MED17 PPP5C CIAPIN1 CDC27 FBXL3 BARX2 DNAJC11 GCFC2 CAPN1 USH1C IBTK AP2B1 ZNF263 PHF20 ZMYND11 SPAST KDM1A GABARAPL2 GCLC PTBP1 ARHGAP31 MAT2B CROT PIK3C2A UFL1 ZRANB1 VPS41 ACSM3 TTC19 MBTPS2 RTF2 PNPLA4 ZZZ3 UBR7 AGPS ASTE1 CSDE1 CTNS COX10 MAP4K3
Column: 41419_2024_6896_MOESM4_ESM.pdf-0-Unnamed_8

Genes (189): KARS1 TNPO3 TGFBR3 CLPTM1L TP53BP1 LAPTM4A GATB EIF2AK2 DTNBP1 SMARCD1 DHX29 DHX8 TRAPPC3 NCK2 CYFIP2 ZNF112 MAP4 ZC3H15 EIF2B3 YTHDC2 FNIP2 PFKP HEXB CCDC85A VAMP3 GNAI3 MRPS35 R3HDM1 EML1 PDK3 SRBD1 ATP2B4 KDM4A AP3D1 DGCR2 CS POLR1A ROCK1 MRPS10 HDHD5 TM7SF3 EXOC5 INTS13 PKP2 PKM PIGB CC2D2A PLPP1 ADAT1 IDI1 MAPK6 LRRC40 GPKOW YIPF1 CTPS2 HPF1 SDCCAG8 CDC42 CTNNA1 ELAVL1 OTUD5 PIGV NEO1 POLR2B FAR2 VPS35 RORA NCKAP1 TFE3 NUP133 FOXJ2 PITHD1 CDK14 MEF2A GOLGA5 SIRT2 SPA17 ARID4B WAPL MAOB NDST1 MAP2K4 LRP6 PTCD2 COASY FAM120A RNF4 FAM107B THRAP3 RIOK2 SLC44A1 KIF1B RRP15 ZFR MTFR1 TBC1D22B CDON AP3M2 ATP11B RHOA THUMPD1 PIK3CB SLK APPBP2 SPEN RC3H2 NDC1 SIKE1 ATG5 ISOC1 PRKCZ DNTTIP2 PUM2 SMG6 PTPN3 TAF11 ATOSA ANKS1A QSER1 EIF4B AP5M1 FOXN3 FECH ERCC8 SNRNP40 MYO9A HIPK2 ARID1B DDX20 SZRD1 JADE2 BTBD1 TAB2 DNAJA2 ZXDC ERLEC1 MSANTD3 JKAMP GALC ZNF800 GPBP1 FAM168A CUL7 IARS2 ELP1 INPP5A TBC1D25 GNB5 ZFAT NEDD4 ZC3H11A PKN2 ATP11A DNAJC25 HHAT RSF1 NUCKS1 DIP2B TMCC3 MAPK9 MGAT4A ELOVL1 WDR3 MCUR1 MAST4 METTL24 IPO5 DSG2 TAF2 WIPI1 FAM114A2 HERPUD1 USP28 AKR7A2 GINM1 ATP6V1H TPR TESK2 CNTLN CFAP20 GDI2 GOPC NFYC CALCRL HSPA5 ZBTB11 VPS13D MED29 SNX29
Column: 41419_2024_6896_MOESM4_ESM.pdf-1-DCUN1D1

Genes (189): ADD1 NTN4 ZNF324 ATRX EXD2 SART3 PLD1 WDR47 PALB2 HACD3 MLH1 RHOBTB1 TSG101 AK6 MLLT10 MTMR2 CLCN4 TRHDE LRP2 ACAT1 FBXW11 GEMIN5 PCNP SLC25A24 NUFIP1 CNOT4 GPATCH1 ZNF510 GTF3C1 SCAMP1 ARAF CHMP5 LXN DPP8 YTHDC1 POLD3 RIF1 ZNF264 TNPO1 TMED2 CARMIL1 EIF4G3 WDFY1 FERMT2 NFX1 HUWE1 ERC1 PSEN1 L2HGDH NSF USP33 CEACAM1 NOP14 TTC38 ERO1B MARK2 PLXNA2 KIFAP3 CYLD MYNN IPO11 CPNE3 REST KLHL20 DNAJA1 SEL1L PIBF1 GPR137B PICALM OXCT1 SMARCE1 EPS15 PALS1 EPN2 AFF4 SEPHS1 DIS3 SLC13A1 HSP90AA1 TIMM21 BCAP29 SCGN NLK SMARCA2 PDS5B CHMP2B NEBL KAT6A ACTR6 REXO2 NOA1 RBMS2 DDX1 PGM1 C5orf22 VDAC3 CADPS2 ING3 ITCH WDR70 STX7 CDC14B UBE2A ULK2 RAB7A GSK3B MTIF2 KEAP1 SLC4A4 TM9SF3 RAB10 HACE1 ZFYVE26 HADHA EVC XRCC5 JMJD4 PREP SEH1L RAB21 ZNF638 PPP2R5C NDE1 RDH11 WBP11 DNAJC10 SENP1 MAP3K13 BCKDHB RSBN1 STARD7 PIK3C3 TMEM131 OPHN1 DELE1 CLASP1 DUSP12 ZFAND6 BCORL1 SLC46A1 FDFT1 TNS1 AGBL5 ZW10 NCOA1 ATP6AP1 DYNC1I2 OSTM1 CHERP TULP3 UBE2K GNB1 FMO4 BZW1 TOLLIP SAR1A TXLNG TRPM3 DDHD2 ENO1 PIGS TIPIN RBM22 NFATC3 ALDH3A2 UBA5 RNF13 STRADB PDE8A SMC1A NFE2L1 ZMPSTE24 ALG9 CD59 TXNDC16 MID2 RRN3 FRYL RBM7 UNG DERL2 LYRM2 PCM1 TP53INP2 DLG1 ZNF416 SLC25A43 MCCC1 LMAN1
Column: 41419_2024_6896_MOESM4_ESM.pdf-2-SNX13

Genes (189): TMEM38B NUP188 PSMA6 HSP90AB1 ALG6 HNRNPM METTL2A PPP4R3A SPG21 TRPM7 SNRPD3 SLC5A1 PPP1R13B GGT1 GNA11 XRN2 PCK2 DPYSL2 EP300 PRMT5 PATZ1 SRRD KIF16B MSH2 SLC25A17 SYDE2 UPRT CERK MCAT RBM27 HMGXB4 FBXO7 CRKL SPTLC1 RBFOX2 IKZF5 HIRA EIF5 DNAAF9 GCN1 TOMM22 VTI1B POLDIP3 DHX32 TM9SF1 L3MBTL2 BRMS1L IFT74 RFFL PAPOLA APEX1 NSFL1C FH SEC23A OSBPL8 SUSD6 MFSD11 GLG1 YY1 ITGA6 TCF20 SCFD1 MUL1 CDKL1 PSMD5 CCNK EIF3L SMARCB1 TTC28 RBM23 ESF1 BRPF3 ZC3H7B DDX24 TAB1 EXOC1 WASHC2A SRP54 IFT52 SNX5 TINF2 PACSIN2 CDC5L TMEM14A ARCN1 SUPT16H SNAP29 SUN2 AGO1 SAMM50 DDX18 SEC22C ALKBH1 EZR PCNX1 ST13 DNAL4 CNIH1 ZNF268 RCOR1 SPTLC2 PES1 CDC23 PCSK5 BCL2L13 UPB1 PPM1A SAMD15 SNAP23 CBX7 PRORP HNRNPH3 PCIF1 RTCB AP4S1 NRP1 CBX5 MTHFD1 ALKBH5 PEBP1 MRPS18A KIAA0586 CHD8 MTAP PTPN4 DCAF11 WDR76 ARHGAP5 PMM1 ABL1 WDR7 RAB36 SEL1L3 DLD PSMC1 TFIP11 CRAT NECAP1 TMED1 CGRRF1 GANAB GPATCH2 ABLIM1 KLHL22 ACO2 ATP6V1D PIGH POLR2E POLR3H NUP50 MIEF1 TXNL1 ZC3H14 DHRS7 EPB41L1 CDV3 HNRNPC SOS2 XYLB RAB18 TIMP3 TRIP11 TGDS SF3A1 GMPR2 BRAP ECHDC1 USP48 TOX4 SH3GLB1 ARHGAP28 SF3B2 ZNF184 TMED8 JOSD1 SIRT1 AARS1 MAPK1 SPECC1L NDRG3 THOC5 WAC ATRN PHF5A PDCD7 RBBP9 PSMC6 KHSRP SNW1
Column: 41419_2024_6896_MOESM4_ESM.pdf-3-GMCL1

Genes (188): WASL CAB39L CCP110 SMS TBL1X HACL2 INTS6 DMAC2 TJP1 VRK3 RNMT BNIP3L SLC25A15 SMARCA1 EIF3J HNRNPUL1 TRIP4 MAZ ZC3HAV1 DIDO1 MON1B TRIM35 PRELID3B RAB11A MID1 URI1 JADE3 CD99L2 CSTF2 NDRG1 HBP1 ZNF14 ZNF574 MAGT1 SLC7A6OS RP2 TNFRSF10A KPNA3 GDAP1 CYB5B ARHGEF7 EARS2 CTCF USP14 TFEC NXT2 STUB1 ASB9 GRWD1 IQCH RIOK3 DNAJA3 EEF2K SALL1 POLR1F DECR1 CLPTM1 AMMECR1 NELFCD FAM32A SEC23B COG4 TMEM176B NUCB1 IFT38 NDFIP2 CA2 OGDH CRYM ARMC1 ZNF821 MTPN IFT56 TTI1 INTS9 GGA2 POLA1 KCTD9 DNAJC3 STS RAB3D PIAS4 POLR2C CRNKL1 GCDH PPP2R1A JAG1 SPG11 RNF40 CDS2 ATP11C CHCHD3 UBFD1 EMC2 IDH3B NAPA CSTF1 POP1 TAF6 BRF2 NKAP VWA8 RPAP1 TMEM87A USP10 ARMC6 CSNK2A1 HTATSF1 CBLL1 PLA2G4C H2AZ2 CDIPT ZNF106 ATG4A HERC1 ADNP2 MRPS31 KATNAL1 LONP2 SPAG1 VAPA MAPRE1 FCGRT GRB10 HIBADH R3HCC1 VPS35L MAPK3 BLOC1S6 TANGO6 PSMD10 TSC22D1 RAB2A LMBR1 MTMR9 GID8 ANKRD27 HNRNPL STK3 ANKMY2 XIAP GSK3A PGRMC1 BFAR CPQ TAX1BP1 GSPT1 RPRD1B ERCC2 UBXN8 FLT1 EHD4 ZFAND1 MYEF2 ARL2BP CPPED1 ARMCX3 ARHGEF10 VPS18 STAG2 MLYCD STK24 CLN5 UBE2W PHKB SGK3 CDADC1 N4BP1 RBL2 PRPF6 RBBP7 TSPAN12 SLC30A4 KIF3B TMEM106B PARP4 LEPROTL1 POP4 LPIN2 HSDL1 MTFMT FNDC3A ZNF174 PPP2CB PGK1 NUBP1 ASAH1 DCTN6
Column: 41419_2024_6896_MOESM4_ESM.pdf-4-ADNP

Genes (189): NAGLU MLEC PRUNE2 SLC1A1 ELP4 CORO1C ACBD5 KLF3 LTA4H CBL VWF MINPP1 MADD GAB1 RAPGEF1 ZPR1 COQ5 SUPT6H KMT5B CDC37L1 TBC1D13 TBC1D19 PTGES3 PSMD3 EIF4G2 TNFAIP1 NMRK1 GTPBP4 NOAZFP SLAIN2 EZH1 SOX6 CCDC86 SEPSECS TMEM33 PTGR1 TMEM245 AKAP10 DDX50 VAT1 NFKB1 SPRING1 SH3D19 BLMH PRKAR1A ERLIN1 KCTD10 HIPK3 UTP6 SUFU SPIN1 FRG1 BCCIP UBTF STIM2 DUSP3 RAB11FIP2 MANSC1 PLEKHA1 GTF2H3 DHX15 CASC3 MLX KPNB1 CCSER2 PHYH UBE2R2 FKTN STN1 GTF2H1 KANK1 TMEM109 PUS3 GPN3 FUBP3 FTSJ3 UBE4A PPP6R3 DDX6 C17orf75 BCL7A MTCH2 UFSP2 SC5D RPS6KB1 NUFIP2 C11orf58 EXOSC3 ASPA RAPGEF2 NRXN2 RAB5C NHERF1 ALDH2 DRG2 TRIM37 CUBN DUSP16 PEX12 FBXO3 PNPO PSMD9 CCNY RGP1 FAM149A METAP2 CUL2 SHOC2 LRRC59 LIPA CREBL2 MTPAP CREB3 PPFIBP1 VPS29 TNKS2 MPDZ KLHL5 EHD1 MAPK8 MICU1 CBX1 GOSR1 GALNT18 TRIM14 YWHAE SLC2A9 GOSR2 NUP98 CCND1 TUBD1 SMURF2 MANBA COMMD9 INTS2 TRDMT1 GRPEL1 ATE1 FBXL20 SEC23IP MEGF9 BAG1 GBF1 ATP5F1B CDKN1B DOCK8 SIAE DHX40 EFTUD2 SLC25A11 SMC3 DCUN1D4 RNF141 PRPF19 RAD51C ABHD17B C1QBP CPT1A UBE2D3 USP46 TSPAN14 PDHX MAPK10 PRDM4 OSBP PSMD11 CLCN3 PBLD GLIS3 TFAM BMPR1A HSPA8 EIF4H OCIAD1 HLF XPNPEP1 CCDC47 NUP88 RIGI EIF3A SETX BIRC2 HDAC5 SNX25 AMBRA1 LIN7A RNF167 MED13 LAMTOR3
Column: 41419_2024_6896_MOESM4_ESM.pdf-5-BLVRA

Genes (189): ZNF142 COQ10B ENPP5 ARB2A RAB5B MRPL19 RAB35 QKI FAM120B NPR3 MSH3 MTRF1L ACOT13 SAXO6 FIG4 SRF MED23 KRR1 FAF2 EHBP1 IK DAP CERT1 PPP2R5D ACTR3 PLEKHB2 UBE3A NCBP2 STAM2 PHACTR2 PRKAR2A SNX4 BICRAL CNPPD1 TTC1 PEX7 STK16 CCNG1 RNF8 C6orf62 SNX3 FRK GGCX MRPS30 NUCLEOLIN MCM3 HGD MRPS27 FBXL4 LMAN2L UNC50 DUSP22 SLC22A2 UMPS RAD50 IFIH1 ACAP2 CHPT1 WWC1 KAT2B NUP155 TRIM23 CHMP3 PRKAB1 CHD4 HBS1L IFT57 TAF1B CSNK1A1 GCA TARS1 CEBPZ NEK4 ZBTB24 LIFR EXOC2 MOB4 SLC39A7 FGFR1OP2 PPP2CA PDCL3 EIF4G1 STK25 GCNT2 HMGCS1 ADGRG6 AGXT2 ACADL KCTD20 TDP2 ERBIN COMMD2 NCOA7 ATP6V1A SLC12A7 RTN4 ARMC8 PIKFYVE TTC33 GOLPH3 BIRC6 UXS1 TXNDC15 PECR SERINC1 ACVR1 ALDH5A1 PAPOLG NOL10 RNGTT HRH2 HINT3 USP5 DNAJC27 TMEM14C CCNC WASF1 SPTBN1 SLC35F5 CAP2 ODC1 CUTA RNF130 TRAPPC13 SASH1 HSPA9 CLINT1 GHR SF3B6 ARSB FXR1 EHHADH ZNF346 FRMD4B RIC8B MAPK14 PPP1R7 TXNDC9 HMGCR NNT TBCCD1 GNPDA1 HDLBP BLTP3B GORASP2 RAD1 GTF3C2 SMAP1 SKP1 SMAD5 ACTR1B LPCAT3 SEMA5A FBXO9 GNPTAB WDR48 NUDT12 SNX17 SUB1 TANC1 GPD2 C5orf15 EPB41L5 CNOT6 GLS SF3B1 CNOT2 CCT4 MCM9 PRP4K NEK11 PTP4A1 LANCL1 SEC24A ARL6 BBX PDCD10 CILK1 HTRA2 PLSCR4 PAK1IP1 SRSF3 CDC50A HCFC2 STRN EPM2A CPEB4 MOB1A KPNA1
Column: 41419_2024_6896_MOESM4_ESM.pdf-6-CAND1

Genes (189): RCN2 RAB3GAP2 UTP25 STX12 EPAS1 LGALSL FKBP15 LRRC42 DCAF17 BBOF1 SLC25A12 PIK3R3 ETV3 ABCG2 ABITRAM ABCD3 TMEM9 RAD23B RNF19B LEPR STAG1 ATF6 PKD2 FAM20B MPL IFT46 PCYOX1 MRPL37 TRAK2 OSCP1 FOXO3 ALMS1 NEK6 IVNS1ABP CCNI THADA COX7A2L YPEL5 VPS4B HMGCL ADGRL2 ASH1L SLC35A3 AGMAT SUMO1 CNN3 APH1A DENND1A RPL22 TMED5 ALDH6A1 MEF2D BCL9 DPH5 RBM18 ORC2 PRRC2C ATP5PB RAB29 EEF2KMT GON4L AKR1A1 TTLL5 ARID1A SMG7 UBE2B RBBP5 SLC35D1 ANKRD13C STXBP3 GTF3C3 ATF2 SCAMP3 CDK18 PLCL1 ATL2 BLZF1 HSDL2 WARS2 WLS ZNHIT6 SGK1 PPP1R8 DNAL1 GPHRA CD46 CREB1 RPF1 GLE1 DARS1 DR1 HEATR1 FCF1 YLPM1 LGALS8 SDHB EPHA4 BCAS2 PHF3 CPSF3 DARS2 ORC4 TJP2 KLHL12 EXOC8 SOS1 NFE2L2 RAB14 C2orf42 SATB2 EDEM3 MTR TMEM59 RNF146 AKT3 MFSD1 CEP104 UCHL5 SLC1A4 WDR35 CTBS CYP20A1 EIF2B2 FASTKD2 ALG2 SET NSL1 RO60 DLST HAO2 GNPAT MFN2 RCOR3 INVS PLEKHA3 ACOT2 SYF2 NSUN4 TSLIG3A MTARC2 RAB3GAP1 UBN1 SPCS2 KLF12 KDM5B AFTPH DDX59 MAPKAP1 MSH6 STBD1 TCEANC2 FARSB SSX2IP ZC2HC1C DHDDS CAMSAP2 SWT1 RAP1A MESD FBXL5 TSNAX ICMT OSBPL9 RRAGC RMDN2 COQ6 KLF9 HS1BP3 TRIM32 SCP2 CACYBP PPP6C LDAH AIRIM GALNT12 FBXW2 RHOU NDUFB3 NEK9 KDSR RPA2 PNO1 CRYZ EBNA1BP2 DNAJC16 YIPF4 DOCK7 AKAP7 ACADM
Column: 41419_2024_6896_MOESM4_ESM.pdf-7-PRKD3

Genes (188): BTN2A2 ARL1 IFIT3 ATP7B TEK USP22 EPHX2 SLC36A1 ENY2 ATG4C VPS26A MORF4L2 SLC10A2 ACVR2A POLR1B TTC21B TBC1D15 PLA2G12A MIF4GD PDS5A MRPS2 OCRL NCOA5 PYROXD1 PHAF1 SNRNP27 TRIM24 TENT4B SNX19 RASSF8 PDZRN3 CLCC1 WRNIP1 LRRFIP1 BBS9 GTF2F1 GOT2 MTERF4 CNOT1 PSPC1 PRXL2A PAIP2B SLC10A7 KIAA1217 DNPEP ELF1 NAA50 RECK ZNF639 GOT1 ZC3H13 VAMP7 SIRT5 RCL1 SERP1 TARDBP PIK3CA DEK DMAC2L ZNF644 RRP36 MOB3B GPR108 COIL ARMH3 KLHDC3 TRMT1L SLC12A4 MRPS14 WBP4 ZNFX1 XPO5 ARFGEF2 ATPAF1 KIAA1191 ACO1 TTF1 LPGAT1 MRPS7 GLO1 SERAC1 MXI1 MOCS3 FASTKD3 OPTN PEPD SLC35B1 PROSER1 AKAP1 KLHL7 THOC2 PAIP2 OARD1 KHDRBS1 SHLD2 C10orf88 RNF2 EFNB2 MAD2L1BP MAPK8IP1 PCMT1 SEPTIN7 FYTTD1 RNF11 SERPINA7 ZNF45 ZCCHC17 ZC3H7A NCOA3 EEF1AKMT3 NUDCD1 POLK KBTBD4 CLYBL EPC1 SPRYD7 HERPUD2 STAMBP ETF1 ZNF576 GTF3C4 NUP153 TCTN3 ABCC4 MYCT1 SLC25A51 RNF170 ALG5 ECD SLC35B3 COPA PLS1 TM9SF2 TRIM6 RREB1 MED20 LRP11 BBS2 P4HA1 MRM2 SPOP DDX31 DCAF10 GNA13 UBIAD1 DESI2 AMD1 KBTBD7 SLC17A5 SERPINB6 VAPB SSR1 POLR3GL STAU1 RAB9A WDR11 CAT PMS2 NLN MRS2 CSE1L RIOK1 KIAA1549 RAP2A MTRR RNF114 IDE UFM1 USP9X ACSL3 INSIG2 MED1 AARS2 SMNDC1 NUP43 CRY2 MCEE FAM53C KDM3B ATF1 TBCC WWP1 SLC25A23 PANK3 TCP1 SMU1 DENND10 MED13L
Column: 41419_2024_6896_MOESM4_ESM.pdf-8-CRIPT

Genes (189): HAT1 SNX9 SUMF2 PRKAA1 CAP1 IPPK SBDS ARMCX5 INPP5K BECN1 MRPL35 THEM6 KIF1C KIF3A ADM2 OSGEPL1 PRRG1 NOL11 LATS1 MKLN1 ARHGEF9 ARPP19 TRIM21 DNAJB9 CDC16 TBC1D14 RHOT1 SH3BP5 MED18 SMARCA4 MASP1 PTPRB LANCL2 ARFIP2 RAB3IP PSME3 XPO7 EIF2AK4 ACE2 RSPH3 CRB3 HABP4 RAP1B UBE4B INO80 HNRNPR BBOX1 SLC35D2 TNFRSF19 TRIM5 NDFIP1 A4GALT THRA DCTD NDUFA5 C19orf12 PIN1 IMMT VIL1 AAR2 KDR CLN6 ABCB7 TTI2 NDUFA10 UBA2 ACTR10 TRAP1 PODXL THAP1 TICAM1 POT1 CAPN7 ITFG1 FXR2 DIAPH1 PPFIA1 CCDC32 CCNT1 ZNF384 EMC4 ZNF304 ZNF484 GNL3L TIMM8A AMOT HEATR5A AJUBA YWHAH DKC1 HIP1 PPARG ASH2L EMC1 EXOC4 CASD1 METTL16 UBR4 GZF1 TRMT5 HERC2 SNX6 RPA1 PPT1 TIMM10B TBC1D5 CLUH LRRC47 RLIM CHD1L SNRPN KTN1 UBE2G1 PAICS ARMCX1 ATXN10 NFATC1 SPCS3 SPATA6 HP1BP3 TUBGCP3 REEP5 ICE2 PPIL4 HNRNPH2 DSTN AAMP THAP10 RTN4IP1 WDR44 CANX PANK2 HECTD3 COPB1 EPS15L1 ZNF317 SYNE1 ACTN4 POMT1 UBA1 MPDU1 IVD PUDP MAX FGL2 RAI2 TULP4 MKKS STARD8 TMEM128 QRSL1 PPCS CALML4 NSRP1 SLC35E1 EXOSC2 RNF6 ECHS1 RBSN BCL2L2 SEC14L1 MTX2 PPAT PGPEP1 SGPP1 DTD2 GALNT15 PEX1 ATP6V1E1 HACL1 ANAPC13 PEX11B VPS25 G6PC1 ACLY SLC44A2 DAD1 MOSPD2 EIF2S3 NUP214 EPB41L4A RGN PSMF1 DNAJC8 TUBGCP2 RHPN2 MCCC2 CAMSAP1 EAPP
Column: 41419_2024_6896_MOESM4_ESM.pdf-9-OPA3

Genes (189): REPS1 NARS1 CAB39 FBXO21 USP37 DSC2 ARF3 SLC67A2 ERAL1 SWAP70 RIDA DPH6 TERF2 CPLANE2 COG2 HSD17B4 LAMC1 TIMM17A ARHGAP32 VPS13B SBF2 VCF1 TGFBRAP1 VAV3 HOOK1 MAP7 RTN3 MTO1 TMBIM1 GCC2 PTPRA SUCLA2 NTPCR WASHC4 GRSF1 ENAM COX16 EPC2 UBAC2 ROCK2 COG3 RFC3 CEP20 EIF2S1 DRAM1 PRRG4 ELP3 TMEM127 STX6 YWHAQ IMPA1 LDHA RRAS2 BTF3L4 CAMK1 RFXAP KGD4 CD164 CABLES1 TUT4 TMEM254 MED4 HNRNPA1 PIGC BHMT2 OS9 APC IL6ST TOE1 CD36 RNF138 ITM2B MRPL44 ANKEF1 PRPF38A ABCB10 KIDINS220 IER3IP1 TBC1D4 TAOK3 NAT10 EMC7 KRAS OSTF1 DYSF SARAF CAPRIN1 DMGDH H3-3B NUMB GPALPP1 RELCH ANKRD17 SDF2 DGLUCY DNAJC14 HNF1A PUM1 TAF5L NAA35 FLOT2 AGTPBP1 UGT2A3 STT3A MBD2 PNPLA8 IRAK2 LCA5 TMED7 EIF4E2 USP30 SERINC3 ZBED3 THUMPD3 REV1 ZC3H10 LAMTOR5 NIP7 UBQLN1 SLC41A2 DAP3 ELP2 PWP1 XPO4 CTSL ISCA1 RLIG1 SPIRE1 ORC3 DPF2 MRPS9 CTNNBL1 LRCH1 SPART LARS1 WBP2 AP3B1 PATJ ANKRD6 ETS1 CEPT1 KL EGLN1 SMYD5 DYNC1LI2 CMPK2 AFG1L CLDN10 RNASEL KIAA1614 SLC35D4 SYNCRIP DHX9 URB2 MMACHC RAB11FIP5 APPL2 CYP27A1 POLR3F NUDT15 MKRN1 COG6 UTP3 CDC73 CNDP2 BTBD3 DCTN4 TFCP2 DSTYK PPP1R3D GNS RCBTB1 CEP350 RIN2 SCO1 SLC41A1 PIK3C2B CLOCK VPS4A TPP2 SNX14 ACVR1B GIMAP6 ECHDC3 CCT7 RC3H1 FBH1 IPO8 VPS36
Column: 41419_2024_6896_MOESM4_ESM.pdf-10-DDC

Genes (189): PLAA HAUS2 FAM117B PDCL SSB RIPK1 IMP4 RNF121 RCBTB2 BCAR3 SLTM MAP2K5 VPS45 HERC3 ACTR2 NAAA NARS2 TACC2 MTCH1 TEX10 ZNF189 GLCE PPA2 LRPPRC FAM149B1 TPMT IREB2 ADAM10 DBR1 RAB1A FRAS1 GIPC2 NMT1 TRMO ALKBH8 SEPTIN11 PNPT1 TMEM62 NCBP1 NDUFAF1 TNS3 ASCC1 FCHSD2 ECPAS AP1AR COPS4 TACO1 FNBP1L SLC40A1 TMEM14B ZDHHC4 DBT PPM1B GTF2B ATAD1 USO1 ACTL6A CALCOCO2 SLC31A1 FBXO11 GSTCD INTS14 YAP1 TOR1B BPHL KIF13A CDKL2 EXOC6 DNAJC1 YIPF3 RABEPK GOLGA1 ARL3 CTDSPL2 KLC4 ALDH1B1 SLC3A1 PRCP ARRB1 STX17 CCDC90B SAP130 NAB1 ITPRID2 ABI2 ASNSD1 SDCBP G3BP2 KAT7 LARP1B WDR33 FAM8A1 PPIG ARHGAP29 PPIL1 OLA1 TINAG ABI1 VEZF1 ANXA7 DCTN3 TOR1A RMDN3 GPAT3 RAPGEF5 HADHB SLC37A4 NUP54 CDK5RAP2 NIPSNAP3A RTF1 TRA2B SRSF1 DNAJC13 YME1L1 SMARCAL1 GRHPR INTS12 RNF38 ATP6V1G1 SLC49A4 KHK WDR12 TANK ANKRD42 SCARB2 ACTR1A RABGGTB ITGAV RSAD1 MRPL50 SELENOI RTCA RDX XPA BBS7 CFAP68 ZNF280D DENND4C PAQR5 LRRC8A UBAP2 TUBGCP4 SPPL2A TLN1 ARHGAP24 CMTR1 PREPL TGS1 TTC5 C9orf78 VMA22 RANBP6 KCTD3 SMC2 PARP16 STXBP1 STAM UGGT1 CNOT6L HERC5 LRRC49 DCAF7 TMOD3 MTHFS TMEM63B SEC31A TAF8 PRPF4 DDX60 RPS6KC1 KYAT3 DYNC2LI1 PPP2R1B PSMB7 NEK1 MARCHF7 RAP1GDS1 HNRNPD CIDEB BUD13 EPRS1 USP8 FDX1 ENPEP ZNG1B SLC35A5 SECISBP2L PREB
Column: 41419_2024_6896_MOESM4_ESM.pdf-11-EDNRB

Genes (189): SS18 GID4 SLC44A3 PDPK1 CUL4A SNX27 GOLPH3L CDH13 TP53BP2 ZSCAN29 APP ELAC1 RORC WDR89 SLC39A1 NEDD1 COP1 WDTC1 TOB1 SIRT3 PRCC NME7 NCOA2 TAF4B SEC24B NIPA2 MED9 RFX5 SOD1 RGL1 ARNT MINDY1 SETDB1 TPM3 LYPLAL1 ILDR2 WDR20 DYRK3 SMAD4 BCL10 HAX1 CTTNBP2NL ZNF473 AFG3L2 GLYR1 LNX2 GAREM1 BCAS3 MPC2 CRTC3 IMPA2 WDR45B TLE3 MAP1LC3B RITA1 SDHC POC1B VPS33A EFL1 UNC45A XPR1 ARHGDIA FAABTP TMTC3 GUCD1 ZCCHC2 RUSF1 DYM INTS7 PIGK AEBP2 ISG20L2 TOR1AIP1 PRUNE1 MBTPS1 GFOD2 RPRD1A ALDH9A1 DCAF6 NUDT7 BAHD1 CCDC97 IQGAP1 COPS3 TOM1L1 SCAF11 ANP32A RAB20 SAE1 AMDHD1 TMCO1 ZNF697 UTP4 FN3KRP PPP3CA TUFT1 NCOR1 ALG10 NUP58 DENR SMYD2 FTO DRC4 ATP1B1 PCTP RNF185 OSBPL1A UFC1 ABHD13 ZNF287 MGST3 ABHD2 SCAMP2 RETREG3 IGF1R GIT2 MOB3C AK7 ESYT1 ZNF740 EIF4A3 CLTC MRPL9 IFNAR1 MFAP1 PI4KB NAA30 KIAA0319L MBNL2 MBD1 TAF1A POGK GAS2L3 ZCCHC14 TMX1 PAPSS1 SLC47A1 LRIG3 TSPAN3 ZNF687 SORD ENSA TARS2 HMG20A TIPRL SCAPER ESD CERS2 PIGM UQCRC2 SLC12A6 SMARCC2 UBAP2L USP3 RMC1 SEC11A MTNAP1 SLC27A2 PFKL RERE PRKACB SRP14 SNAPIN PIP5K1A SKIC8 DET1 EFCAB11 KSR1 CPNE8 MTMR6 GCSH PEX5 RB1 KIF21A GTF2A2 HDGF ETFA LLPH PRPSAP2 DHX38 TMBIM6 ETFBKMT SBNO1 SLC39A8 CREG1 SERBP1 EIF2D SUOX ANP32E
Column: 41419_2024_6896_MOESM4_ESM.pdf-12-HADH

Genes (189): IL17RD POLR3A LBR RETREG2 PKLR RSU1 PLIN2 COMMD10 CIZ1 IQGAP2 SLC71A2 KDM6A CBR4 EIF4EBP2 ATG3 HSPD1 AUH IDNK UTP23 CYP4V2 AK3 FAM171A1 NAT8 SCCPDH BHMT EIF2A SURF4 PHOSPHO2 A1CF SDE2 TMEM168 INIP GIN1 FAM50B RAB5A CASK VPS54 ASXL2 CLTRN UBXN4 SPAG16 ATP6V1B2 TMEM177 AFG2A TERF1 WDPCP GATAD2B NCEH1 KANSL1L ALAD CTDSPL ABHD10 MCPH1 NSDHL CAMKMT TEX261 GPR107 MRPS28 AMMECR1L SETD7 OSBPL11 SCRN3 SNX12 CDKAL1 STOM PPIP5K2 POLR2D RPL7L1 G3BP1 MTDH YIPF5 ARF1 SLC30A5 ABT1 ACP1 CCT6A TRIM4 AIG1 RARS2 RMND5B ADPRH EPHX1 NACC2 TIFA WDR31 TBCK FIP1L1 FARS2 MED22 ERLIN2 DCAF1 METTL21A DCPH1 FBXL17 PARP1 TRMT10A NONO PIK3R1 PLPBP NAF1 ENOPH1 PAM AFF3 EBAG9 EXOC6B DUSP11 SNX30 CIAO1 ARHGAP26 KCNN3 DPYS RALB CDC42BPA GLUD1 UBR3 FBXO28 CTDSP1 CISD2 PSPH MARCHF6 ZMYM4 ADD3 ATXN7L1 RHBDD1 SEC16A SURF6 CHMP7 DIAPH2 MEPCE IRAK1BP1 CAMK2D METTL14 SPOPL TLK2 MMUT RABL3 POLE3 MINDY3 SLC25A48 LTAP1 SNAP47 MSN ZMAT2 FBXO38 ZNF41 MRPS5 NFIB ETAA1 EAF1 GOLGA7 PKP4 ARL8A SHPRH HNRNPLL REXO4 PRPS1 LNPK CCDC25 NRBF2 PDIA6 KLHL8 TNIP1 EML4 OCIAD2 PURB SRP9 USP6NL SOX13 RIT1 ZNF462 PHLDB2 SNRNP200 GALM RBMX ILF2 TACC1 TPRKB DDX46 TCTA WTAP DYNC1LI1 PSEN2 ALDH1L1 RASA1 ZNF185 ATP10D PARD3 PLEKHA6 TNFRSF21
Column: 41419_2024_6896_MOESM4_ESM.pdf-13-CREB3L4

Genes (189): CELF1 EI24 TEX9 RASGRP3 ZKSCAN2 MPPE1 QTRT2 PGAP2 SLC2A13 SLC9D1 CDYL MED21 LAMTOR1 ZNF214 TMEM123 AGPAT5 TIRAP EIF3M NUS1 ACSL1 CWC27 CWF19L2 CCDC50 ZC3H12C HSPA13 CFDP1 TRIP12 TKFC ATP5F1A SRFBP1 ZNF776 EPS8 GPATCH11 CNOT8 MRPL39 PPP2R5E MFSD6 CNKSR3 MTMR12 CDC123 UBE3B TXNDC11 SUV39H2 TGOLN2 PANK1 TMEM18 BTBD10 RMND5A USP12 LSM14B TNIK ZCCHC10 UEVLD MIER3 RAD17 GUF1 AHCTF1 PDCD11 SAP18 KCTD18 GRAMD2B SLC25A4 NKAPD1 LYSET APOOL ANKRD40 LARP1 XPC ANK3 PLCL2 DISP1 TOMM70 FREM2 SLC30A6 GGPS1 MGAT5 BANK1 FBXO36 CRIM1 ATPSCKMT TTC12 RILPL2 TAOK2 EXT2 ARFGAP2 GABPA PDK1 DDAH1 PGCKA1 SCOC FLI1 KDM8 PDCD4 HSD17B12 TADA1 ATP6V1C1 PAOX TMEM218 GXYLT1 HNMT PELO SLC16A12 BAG3 DPH3 EIF4E GLYAT LATS2 INTS4 CPSF7 TRAPPC8 FAM177A1 SORBS2 HYOU1 KCNJ16 C9orf85 CAPN5 OBI1 PAK1 SLC5A10 MRPL49 NUBPL HSPB8 PIGF MIA3 SMARCA5 WDR17 ACMSD CETN3 SH3RF1 NADK2 NMT2 NEK7 KLF10 IMPACT DLAT MMAA RANBP2 VPS26B YTHDF1 ATP5MC3 SSRP1 CCT5 STK32B VTI1A ZNF827 UHMK1 HNRNPU ARK2N NUP205 FHIP2A ENDOD1 GPR180 FAM168B NPAT NBAS HS2ST1 GTF2E1 FARP1 LIN7C CNNM2 QDPR USP25 DIP2C PIP4K2A APIP CDK19 PITPNC1 IFIT5 ARID5B DOCK1 RPIA XRCC4 KAT14 BUB3 AASDHPPT SAV1 WWC2 UPF2 ACAD8 SAR1B ARL14EP DAB2 DIXDC1 HDIP1 ANAPC1 VIPAS39 KCTD14 HNRNPDL PTPRK
Column: 41419_2024_6896_MOESM4_ESM.pdf-14-TCF7L2

Genes (189): TMED4 TPCN2 PGAP3 NIT1 CPT2 PRKAA2 NAPEPLD THEM4 TPRG1L TMEM171 KAT6B RAVER2 PARS2 FUBP1 FAM161B RNF20 FCHO2 ZER1 ADIPOR1 SLC26A2 F11R ZBTB7B EMSY B4GALT5 STEAP2 VMA21 CYB561A3 PKNOX1 UBR1 AGAP1 STX5 GNAQ CYP4A22 ABCF3 SCAF4 PAFAH2 NECAP2 FDPS SQSTM1 USP24 SAMD8 PINK1 KCNJ15 TSR2 ADCY9 SON DYRK1A RAVER1 NTAN1 SLC25A44 ADAR GPAT4 MCM3AP DEDD NPTN GNE LSS DPY19L4 ZYG11B PLPP3 EFCAB14 ALG8 NAE1 TOMM40L UBE2Q1 WASF2 AIFM1 MED7 CARNMT1 CHTOP ATP6V0D1 CCDC117 ZNF689 USP1 AGPAT3 PPP1R15B PRXL2B UBE2Z TM2D1 SENP3 TNFSF13 MRPL10 COA7 ACOX1 RWDD2B EYA3 PDE6D CALM3 CCAR2 SIK3 MCU JAK1 NOL9 SHROOM4 UBQLN4 SYNJ1 CLDN12 GPBP1L1 PCYT1A VPS37A AK4 NLRX1 GMEB1 FCSK CDK20 ZFYVE9 H4C8 ETS2 AASDH VPS8 CMPK1 SFXN2 APPL1 TAOK1 CNNM4 BAG4 ELK4 FUT6 BABAM2 ZNF230 SLC37A1 FZD1 ODR4 GART CFAP418 VBP1 PEX10 BSDC1 TSPAN18 VPS26C C12orf43 RER1 TAB3 HLCS PRXL2C PEF1 ABCG1 BRAF EEF1A1 SLC35B2 SUPV3L1 ZSWIM5 ADK SLC71A1 SSU72 GPATCH4 RAB28 ZDHHC5 RSPRY1 LZIC RMND1 DCK NCK1 ZFAND3 CYB5R1 FANCC RCAN1 ZC3H18 PSMC2 CDC42SE2 LRP5 SLC28A1 RRAGA ASRGL1 AP3S2 DDX19B DHRS4 NFIA MIS18A B4GALT3 GPRASP2 NDUFS2 CUL4B RNF111 DFFA SPATA2 RBBP4 USP16 IL6R CCT8 MED8 PANK4 VPS11 PRMT2 C2CD2 CLPB GALK2 PRPSAP1 ARHGAP35
Column: 41419_2024_6896_MOESM4_ESM.pdf-15-FAM126B

Genes (189): NUP35 PRKCI DUSP19 NAA15 ARLN ATP7A ANTXR2 TM4SF18 PRMT9 SLC25A32 STEAP1 C1orf50 CDS1 RYBP BROX CCT3 SLC4A2 TMEM144 COX18 TGFBR2 SGCB ABCE1 FBP1 SLU7 DYNLT3 SNX7 QNG1 DCAF13 WDCP C1orf115 SNRK PEX13 LYSMD1 SMIM14 KCNK5 BPNT1 CGGBP1 PEX19 RNF123 WDFY3 TMEM183A SMIM12 PACRGL SAMTOR STRBP AZI2 PGAP4 ADGRL4 ABHD6 SERINC5 COG5 UBAP1 FZD5 SPATA18 RBM15 PPP1R21 METAP1 ARSK DNAJB14 ZNF12 SGPP2 PIGX UBLCP1 WASHC5 TYW3 PSIP1 PBXIP1 DNAAF5 SMC6 ARL5A BDH2 SFMBT1 H3-3A ERMAP PEA15 C1orf74 RAET1E ARFIP1 SMARCAD1 CHMP4C EXO5 FHIP1A VPS72 FCAMR SLC4A1AP LMTK2 IFT122 ZHX1 LRPAP1 CMBL TFB2M ALDH7A1 PEX2 ZNF148 MEAF6 MATCAP2 RAD21 CHCHD4 TMEM200A CNST KIAA1143 HSPA4L ZNF496 RASEF GNPDA2 SNIP1 PHAX VCAM1 HNRNPK GAPVD1 DIRAS2 PDSS2 SLC2A2 CFAP36 SENP2 RCHY1 COQ8A RPRD2 EMCN LRRC58 ALDH1A1 CFAP97 SFXN1 SGMS2 LMBRD2 MAPKAPK2 PYGO2 KDM1B ABRAXAS1 HELQ CLASP2 MRPS18C IWS1 HIPK1 ANKS6 EXTL2 F2RL1 ANXA5 RMP64 GPR146 NOSTRIN MYORG TMEM174 MFSD8 DHX57 UBXN7 AGL PGRMC2 LZTFL1 ANAPC10 ZNF281 NCSTN WDR26 PTPN13 TMEM184C WDR43 ZNF704 PMVK LSM6 YY1AP1 SLC66A3 PRRC1 PGGT1B GUCY1A1 EIF4E3 AGGF1 GLB1L CCNYL1 KIAA1958 VIRMA SAP30L SLC30A7 SLC25A46 FXN RBM47 MAIP1 AIMP1 PRIMPOL TLR3 SUCLG1 CREBRF CWC22 MOCS2 NDUFS4 GFM2 SNAPC3 FBXO8 KCNJ3 TIGD6
Column: 41419_2024_6896_MOESM4_ESM.pdf-16-DNAJB4

Genes (189): FEN1 TMEM170A STXBP4 PIGO THAP11 CAVIN2 PAFAH1B2 GABRB3 SEC11C DNAJC7 TRIM44 TEF CDKN2AIP PRPF18 PDHB FRS2 TRIM68 FAM227B TRUB2 QSOX2 PRDX3 PPFIBP2 CDYL2 RAB4A RNF214 GHITM LEO1 IDH3A CCDC186 PDZD8 TTC8 PLEKHA7 GHDC NDRG2 ACOX2 RAB8A FAM204A DNAAF2 CIAO2A ZNF641 ARHGAP12 SGPL1 ZNF526 RAB8B NOLC1 RPUSD4 ARL5B ZBTB39 NSD1 OTUD1 VPS37C HDX NUDT21 API5 WBP1L CRK KBTBD6 MICU2 MAPK1IP1L KLHDC2 MMADHC LMBRD1 CDK12 DDX21 GOLGA2 ATP5F1C GOLM2 RAG1 ZFYVE1 GLOD4 PHYHIPL HDHD2 SLC16A9 DIS3L TSR1 TRAPPC11 COG7 BRD7 CRYL1 MARCHF8 RNF187 CCNDBP1 BTRC AKTIP CYYR1 ZNF592 SENP8 UBTD2 CYB5D2 TPP1 TMEM135 SF1 NDUFB6 COPS2 KIAA1586 TAF3 GLYATL1 ING2 SPRED1 MAPRE2 CDC40 ABRAXAS2 STX3 BAG5 DCTN5 ARF6 CASP7 REEP3 SP2 STIP1 CFL2 RRM1 UGT1A6 PHB1 RFWD3 B2M CCT2 GARRE1 TRAPPC9 SALL2 BEND7 HPS6 DHRS13 ARHGEF40 AMOTL1 SRP68 CYB5A CTNNB1 VPS39 ARHGAP42 ZNF597 SMAD3 RPUSD2 TTC7B MTMR10 DDB1 APBB1 C16orf46 ILK CUL5 COG1 FTH1 ZNF146 ARIH1 SNRPD1 CPSF2 PIP4K2C ATP9B WDR72 COX11 VCP IRF2BP2 SEPTIN2 SMG8 COQ7 ACAA2 ZCCHC4 SPRYD3 GTF2A1 SRR MGAT2 TERF2IP BMS1 FADD OTOGL MOAP1 HIF1AN IFTAP ZSCAN21 SUGT1 ISCA2 CLPX ANAPC16 BORCS7 YWHAB VDAC2 BMI1 STOML2 AP1G1 PATL1 MARF1 TRUB1 BSCL2 ATMIN ZNF319 SLC22A11 IRF2 ZNF143 PEX11A
Column: 41419_2024_6896_MOESM4_ESM.pdf-17-ZNF367

Genes (189): TMEM182 NUDCD2 SUCLG2 TVP23B CNBP ZNF778 PDGFD PGM2 GJB1 CAMTA1 GON7 PKHD1 SOCS6 NUDT9 BRD3 EXOSC10 GFM1 RSL1D1 ZBTB5 S1PR1 MSANTD4 UBE2E3 RAB33B KBTBD2 DENND5B UBB CLP1 TMEM126B HCFC1 AFF1 MTM1 METTL18 FIBP NIPA1 UGP2 NMD3 BTD PCBP1 ETFDH TMEM37 ATF7 PTK2 PRDM10 SMPDL3A SPTLC3 NFXL1 PTEN TBCA TMUB2 TSLIG3B AR CD2BP2 TEFM SLC30A1 HSPA4 FEZ2 SYT9 ZNF24 SYAP1 LRRC28 ZNF584 SHE MAT2A TAPT1 GPHN SNUPN C1GALT1C1 INSR USP19 HNRNPF ZNF764 LRATD2 KLF11 NAIF1 GIMAP8 POLH PDE7B BCL2 PGAM1 LRRC8D CLCN5 TCTN2 KIAA0232 AFG2B B3GNT2 ZNF561 MAPDA CLIC4 EMX2 MAP3K2 ARL13B PRKCE HNRNPA3 ZFAND4 DSEL TMEM192 ATPAF2 CHTF8 METTL15 RNASEH1 GATM ZNF318 TCEAL1 B3GALNT1 USP32 DNAJC24 USP38 EIF2AK3 ZNF768 NLGN1 PLRG1 SIN3A RAMAC ARL6IP1 ZNF570 DTWD2 NANP KIF5B PPM1D DDX19A SOCS5 UBE2V2 LCMT2 PAIP1 ALG14 FGGY GNG12 COMMD8 CEP120 PLEKHA2 WASHC2C TLN2 APLF MFN1 DPAGT1 UQCRFS1 LDB2 MTSS1 RNF139 MANEA MRM3 TOR1AIP2 ELP5 MMGT1 AHCYL1 GABARAP HDAC3 ABHD15 MAP2K1 FEM1B ZNF747 POFUT3 FRMD3 FBXL14 TM2D2 NFU1 TMED10 DNAJC21 ZNF507 SDC2 JMJD1C MRPL1 LUZP1 PTPN9 SLC33A1 SIK2 TMCC1 ZNF672 E2F6 NAT1 STAT3 GSTA4 MFF RASSF6 CMTM8 CRADD CSNK1G1 BPTF PDCD6IP WIPF2 PPID BPGM CDH2 ARMC10 CLSTN1 SLC16A4 ADAM9 TRMT61B CNNM3
Column: 41419_2024_6896_MOESM4_ESM.pdf-18-SNRNP48

Paper: PMC11263707 (part 1 of 3)
